Paper: PMC6402191
Gene lists read by software from the paper's tables and supplementary files (Rummagene). Names were converted to human gene symbols, whatever the organism studied; row order is not kept.

Column: CTS-10-509-s001.docx-0-Transporter
Caption: Supplementary Table S1 In vitro half‐maximal inhibitory concentration (IC50), R values, and drug‐drug interaction (DDI) indices for Baricitinib  Click here for additional data file
Genes (6): ABCG2, SLC22A8, SLC47A1, SLC47A2, SLCO1B1, SLCO1B3
